Paper: PMC12721125 (part 20 of 164)
Source: Rummagene, which extracts columns of genes from supplementary tables. Genes are given as human symbols even where the study used another organism, and not in the table's order.

Column: peerj-13-20467-s006.xlsx-c5_go_v2023_2_Hs_symbols-Unnamed_60
Genes (2053): PRDX1, MAP2K1, CCDC62, CD47, DAPK1, ERBB2, APOB, CD24, CNOT2, PEX3, CHRNA7, MRPS15, NFKBIA, NDFIP1, DGAT2L6, CD44, FAAH, LRRTM1, THY1, RABL3, APOOL, RBBP7, SLC25A33, SLC5A4, PPM1D, HDAC9, AP2A1, SDE2, DHX33, P2RY4, POGLUT1, TLK2, PROX1, PNPT1, TCL1A, USP17L18, LHX9, ARMC9, APOD, SEMA6D, HTN1, ALKBH2, SARS1, SHH, ATP2C2, SHROOM2, ANGPT1, ERCC1, COG3, ARPIN, ETV5, HCAR2, GAB1, BAG2, BPTF, TAPBP, PDK2, FUT3, RNASEK, CCL3L3, CALM2, METTL3, PTX3, ITCH, TOMM40L, NOC2L, EME1, MICOS13, INS, COXFA4, TRPV4, NUP98, CHP2, PGC, UGT1A1, FGF13, CATSPERE, DRD3, ATP6V0D1, PPP1CC, SHB, SKIL, IKBKE, ATP7B, DNAJB7, CPS1, CCAR2, PKD2, HAMP, IHH, ARPP19, FAIM, CSF2, TBCD, PRKAA2, GREM1, ATR, CUL3, OSM, ARHGAP12, GZMK, BRD8, PTEN, ARF1, SLCO1A2, LRP8, PLEC, MC4R, EIF4ENIF1, CLEC7A, CD14, RPS3, CIC, GPT2, GFRAL, PHF24, ATP6V1A, EXT1, SLC39A8, JAK2, CD59, XRCC3, HEMK1, TERF1, SLC8A3, CLEC4D, SERPINE2, XIRP2, IGBP1, AK2, CDK5R2, PRAP1, H1-0, LRPAP1, JPH2, NEU4, KAT2B, ANK3, TAP2, RC3H2, TTBK1, BTBD7, WNK3, HIP1, PML, PKD2L1, CCL5, KCNJ15, ENPP4, CCL19, ZFPM2, CHRNA9, DNM1L, SH3BP5L, IL1B, CTHRC1, OGT, SIRT6, GPC2, LAMP1, MAPT, CCDC186, MAP1LC3A, ACSM6, CD151, AR, RAB27A, SUB1, GOLGA8A, EXOSC2, HDAC8, FGF2, ALDH1A1, ITGA5, VEGFA, HIPK1, KCNH7, IRX3, ALDH5A1, OSBPL2, CCL11, GBP1, APOC2, EIPR1, GADD45G, PNPLA6, DTNA, NAP1L1, VDAC2, HECW1, NTSR1, PSEN1, P2RX4, SH3KBP1, BMPER, FSCN2, CDK9, SLX4, GOLGA2, GNAL, MED21, RDH10, EIF2S1, PLXNB2, DUSP8, STON1, EDN1, ARHGEF2, AGAP6, EAF2, CX3CL1, IGF2BP1, TSSK2, CCL25, TNFSF11, SLAMF1, RTN1, ZW10, ACOX2, CORO1C, MFSD2A, TDP2, RBM20, FADD, ZEB1, NBL1, GARS1, C3, ECHDC2, PPP6R1, TIGAR, CACNB4, MERTK, LHX2, FLOT1, PI4KA, DOCK7, OSR1, COX7B2, FGF23, RAB7B, IGF2, MEIS1, ZNF207, RIPK2, PARD3, MAPRE1, RFLNA, ARCN1, PREPL, IDE, CYC1, CLDN1, SH2D1A, PDZK1, DGKQ, TCP10L, ARHGEF5, DES, SNX3, TBX1, RHOA, IGF1, CACNB1, NRP1, KIF5A, FOXL2, BCKDK, SEMA3C, HSPB6, CCNB1IP1, CPSF6, P2RY6, ARHGEF7, IKZF1, ZFP36, LMLN, STUB1, MPHOSPH8, FEZ1, MAD2L1BP, MIGA1, ELAVL1, BIRC2, EPHA7, MCF2L, DYRK3, LIF, CHFR, CRADD, CD40LG, HAVCR2, POC1B, ATP1A3, TM9SF4, ALDH18A1, DRG1, APLP2, EPS8, AMPD2, ST8SIA6, RBM47, NLGN4X, CDC14B, EME2, TLR4, APOLD1, GABRG3, RYK, COQ5, GPD2, APCDD1L, HEYL, DSG1, CBL, SMYD5, GSTP1, CD209, CEP350, ENPP3, STX12, TOB1, DNM3, PIK3R2, FTL, CNN2, FOXD1, S100A9, SYT9, DGKH, CYP2E1, NBDY, NCOR2, DYNLT2B, NF1, CCR10, IL23R, LAPTM5, ATP11C, GSC, FFAR2, EDNRA, DAXX, SLC17A8, RRAGA, C14orf39, FAM170A, AZGP1, BOC, GPD1L, DNAJC19, ERI1, B3GALT2, CLXN, NOL3, MBTPS1, TPK1, ITGAV, ARHGAP44, DUSP26, NAA15, USP17L2, NECTIN2, CCNE2, INSYN1, ITGB3, POLR2H, KDM8, SMURF1, CAPN1, CDYL, CORO1A, KMT2E, FRS2, TAF5, MTR, EIF2B3, EPHB2, DUSP22, C2CD4B, BIN1, FGF21, NFATC1, CTNND1, TOP2B, MSX1, ARHGAP15, BMAL1, ILF3, CPB2, TRAPPC5, RASL12, BRAF, CARF, THOC3, PSMD10, LAMTOR5, LPGAT1, ST3GAL5, VPS35, MRPL43, BHLHA15, CD200R1, ARID5A, FOLR1, ESYT1, CALCA, MGARP, CYP2C8, NPSR1, GRXCR1, ATP5PB, UBE2R2, DYSF, RAB12, EXOC3L4, PPP1R35, PDE1A, DHX36, SERPINB9, SLC38A3, CCND1, MSTN, GPSM2, SNRPF, CRTAM, PTPRZ1, LILRB1, KCNJ6, CCDC154, RPS27A, SGCB, GM2A, LGALS9, NPRL3, POTEI, HOOK3, MMP13, FLT1, CD48, ADRB2, CCL26, EIF2B4, MOGAT2, NR0B1, COX5B, PFN2, PPP1CA, KIF2B, MAPKAP1, BYSL, CABCOCO1, MAGI2, SHANK3, SPSB1, LRRC8A, GALNT14, TERB2, TGDS, TRPM4, RNF168, E2F3, MYRF, CHMP4A, SPNS2, SLC6A9, CAMP, BCL7B, IFNA5, HNRNPA1, SEPTIN8, SLC2A9, CFAP157, FRG1, FER, ARHGAP39, ATP2B2, ENPP2, APOBEC3H, TP73, FGF1, PIK3R1, TMF1, HBA2, HTR3A, KIF5C, EIF2AK4, WNT4, MAVS, DHX15, BAD, ACOT11, PDPN, CDK5, OVOL2, SMYD1, GLRX, CTNNA3, CYP4F3, DDR2, KRTAP4-9, FMR1, STC1, MOAP1, ST6GALNAC4, ATP6V0E1, ATF6, ARF6, DKK3, DCT, ASRGL1, OPA1, TBXT, CA5B, TRIM21, FBN1, CHST2, CALM3, WNT5A, ACSM3, EML1, MAGEA12, GATA4, CANX, DGKI, RERE, CNOT6, P2RY1, HIF1A, PRKAR1A, PFDN5, MECP2, EXT2, CAV1, DDX6, RPP40, PPP2R2A, REST, MSX2, UBXN1, RAG2, LAMB2, DBP, SMAD3, AVIL, MEX3D, ATP10A, SLCO1B1, MTSS2, MAGOHB, PHF10, MCL1, MAP2, IRF6, SMPD3, SYT2, CERT1, RGS4, SLC7A2, MYOD1, TNFRSF11A, TRIM27, KCNMB1, TNF, GGA3, KRT33B, E2F8, ATP5ME, TCTN2, WDR47, TMEM17, SCN11A, GRIN2D, ARPC5, SLC30A10, GPRC5B, INO80D, GXYLT1, DHRS2, SLC27A2, CHRAC1, OSR2, ATP5IF1, AP2B1, AP5S1, DLX3, DDX28, COLQ, EMB, ARNT, PGAP1, PABPC4L, F2RL2, TICAM1, NLRP3, AXIN1, TAMALIN, CRHR1, MRPL36, B2M, SLC6A11, OR5H1, BCAS4, EPS15, DEFA4, DKK1, NKX2-6, SLC25A25, MST1R, IGF1R, CHGA, HMGA1, EPB41L4B, SMCHD1, AMTN, EIF3F, ANO7, VASP, GRIN3A, TGFB1, DEFA1B, ZAP70, TMEM126B, MYRIP, HTR7, TRPM2, ANKRD27, GATM, PIERCE1, BTN2A2, BCLAF1, TBR1, TNFSF14, JARID2, OSGEP, THRB, TECRL, E2F7, CYBB, FBXL17, ASXL2, NKX2-2, BLMH, POLR2M, SENP5, DNAH1, TRIOBP, LARGE1, GPS2, STX4, PTBP1, LFNG, RFX4, CUL4B, AMH, GRID1, TCF21, BTK, HIPK4, ANG, RTN4, FNDC3A, GOLGA8J, C3AR1, ITGB1, CTLA4, FADS1, APOE, ITGB4, ATP2C1, LATS2, CHCHD1, CCNT2, MDH1B, CEBPA, GCLM, FASLG, PTGDS, KIF4A, HSPD1, DDRGK1, TBC1D24, LARP7, ESAM, S100A13, PYDC1, FECH, NDUFS8, CEACAM5, COL11A1, SMAD4, ALDH1A2, GRIN1, TBX15, EGR2, MED6, SREBF2, S1PR1, HPN, TIE1, S100A11, SLC1A2, PRKD1, EIF4G1, FCN1, AGTRAP, MLST8, CCN2, MAP1A, ISL1, TCHH, TIAM1, PRKAG3, LPCAT3, ATAD2B, ADCY8, GRIA1, NDUFS4, TLR7, SLC7A5, COL4A4, PPM1A, MMP3, KCND1, KDM3A, SHKBP1, IL17RA, COX17, MIOS, TAF11L14, APCS, IDUA, PPARG, SF3B3, AVPR2, SIRT1, DNAI7, OSBPL5, ELOVL3, NHLRC3, PPP1R10, ALG8, HAS2, ATP6V1G1, STON2, SLC1A6, NPY2R, FOXC2, TBX6, LRRK2, CCDC61, DNAJC6, YAP1, CCRL2, BSPH1, NFKBIL1, ALG3, DCPS, ARFGAP3, AGRP, MBOAT4, TOR1A, SPEF2, GRAP, OPHN1, CD9, LEPR, PAF1, TMSB4X, PHGDH, EMC7, TMED2, PGAP4, OPN1MW, DHDDS, PTK6, PTCH1, IL4, H4C15, LIPA, HGS, SERPINE1, IL12B, IRAK3, SULF1, ATP2B1, CD46, UCP3, USH2A, ARL6IP5, LYZL1, KIR2DL4, HAPLN1, F8A1, CENPA, HAUS2, ELSPBP1, ARFIP2, ATOH7, IL10, CNOT12, NSUN6, PHEX, SPOCK1, TRAK1, CCR6, CDKN1A, SMARCE1, INPP5K, GRIA2, CCL24, PODXL, FYN, SUFU, YTHDC2, NDUFB1, CYP4F2, TLR8, EFR3B, KCNJ3, AMOTL2, ANXA4, PSMD14, CYP46A1, NDUFA2, PENK, BCL2, DSG4, CRISP1, TBX2, SART1, CAPZA1, CCN3, SPG7, BBS10, MBL2, SLC13A4, APOBEC3F, SIPA1, SYNJ2BP, LRWD1, RP1, RBM3, CREB3L2, AP3S1, LRP5, SLC7A14, ASIP, ANKRD1, FETUB, VAMP2, CDH5, TCN1, FPGT, PCBP2, UTP14A, IL12A, ADAM8, COL13A1, SLC25A23, CLINT1, GPC1, ATP13A2, SPEF1, RHAG, ATP5F1D, CACNA1C, LOC102724428, ANTXR2, TESC, MT-ND5, SNAP91, CD74, BLM, ARMCX5-GPRASP2, PEPD, PIBF1, GSN, PAK1, EGR1, SRD5A2, RIPPLY1, HLA-DQB2, HTT, RAB39A, DISP1, AMBP, GPR33, CYP2C19, ZIC3, TBXA2R, CMKLR2, EXOC2, CCDC88A, CD83, RUNX2, UBE2I, EZH2, HSD17B12, INCENP, FKBP1B, DRD2, ISG15, DAB2IP, TRIB1, PACSIN2, JUP, BEST1, RAB9A, ATP5F1A, ANXA5, PLCG2, ZC3H12A, FDX2, PPP4R3B, ANGPT4, GHRL, RPS19, GRIN2A, GLI1, THBS1, ZNF326, SNX5, LGR5, P2RX2, POPDC1, TMEM53, CXCR5, AMPD1, INTS13, APOA2, GHR, COPE, SETMAR, NOD2, ATP2A3, PAX2, HELLS, CHMP5, BMI1, DDX3X, SLC25A31, CMKLR1, CHRNA4, FBXL15, CDX1, KCNJ2, DHX37, IL27RA, PTGER4, SEPTIN11, MFAP2, CDC42SE2, MYOCD, NDUFB4, BMP2, KCNQ1, PFKP, DENND5A, RGCC, FUCA2, ARHGEF10L, TAS2R43, NNMT, CHMP1B, ROM1, CPEB4, CBFA2T3, SFTPB, CSNK2B, LRRC19, SLIT2, GSAP, BARD1, ZMYND8, GATA5, ATP2B4, GPI, KASH5, TRIM38, NFE2L2, CNKSR3, PTGFRN, RUNX3, ALPP, ANXA3, ERFE, DNAH11, DLL1, G6PC1, MCOLN1, CRK, GPR21, SKI, NR2E1, OSBPL6, RDH11, VEGFC, NKX3-2, BIRC3, AMOTL1, LEO1, EFHC1, CAMSAP3, NT5C3A, SOCS6, INCA1, MMP24, DNMT3B, IL1A, NOS1, TCIM, ARHGAP45, EIF3J, HLA-DRB1, SLCO4A1, EDNRB, SEPTIN2, ARID1B, PRC1, CDC42, KCNE2, FTSJ3, SNX7, DND1, CNOT6L, FCGR3A, MLXIPL, PRPS1, CAPN3, MTOR, EDF1, CD300A, LAMB1, RFC4, CRKL, FMN2, SKIC2, SRD5A1, KCNMB2, FGF10, KRT71, CEP63, NT5M, AJUBA, FGF8, SPINK5, GLCE, SPTBN1, CD200, PARP6, CD2, PANX1, APOC3, SLC29A1, HRG, TYW5, APIP, VPS33A, COL8A2, NOXRED1, SCIN, RIMS4, CARTPT, C8orf44-SGK3, STMN1, NLGN3, BEX1, EPHA2, CLRN1, CLSTN2, DYNC2H1, CFDP1, ZNF143, SERPINF1, BCKDHB, GRHL1, EXOC8, GJA1, LSR, PAXIP1, AHNAK, TYROBP, CTTN, AMBRA1, SLC17A1, DNAH6, ERBB4, DRD4, GOLGA8Q, MMS19, P4HB, CD80, NSG1, FABP1, CDH4, SFTPD, STRA8, CDK5RAP3, LDLRAD3, ATP8B4, ATF4, HOXA11, SLC38A2, CIBAR1, PPARGC1A, HCN1, SOX4, USO1, ASIC3, PGRMC1, GPR157, NR4A1, AQP9, HOXA7, FUT4, CACUL1, GCDH, DHFR, LZTS3, RNF167, GRIK5, DYNLT2, MMRN2, EZR, GBF1, SPTBN5, STIL, MED23, MRE11, NR1H2, NEIL3, UNC13A, MAP1S, APP, SEMA7A, LRGUK, SLC39A14, SNCB, DOCK2, HDAC4, ACSM2B, COL11A2, CABIN1, SLC1A3, SLCO2B1, TCF7L2, HECW2, PPP1R13L, CHAC2, SGIP1, MED31, CPLX4, SF3B2, CASP3, CIBAR2, CHSY3, PTGDR, LCE3B, MINAR2, CACNA1A, GSDMC, ARID1A, SLC11A1, FABP5, POLR2I, FOXF1, ATXN1L, SNAI1, NOS1AP, NOTCH2, DCUN1D3, GRB10, FAS, PRDM16, GML, DDIT3, MT-ATP8, ACOX3, SLC35D2, MAFB, ARNT2, MELTF, OAS1, AGA, TAF11L9, GABRA6, NUSAP1, EFNA5, CXCL8, OSBP, CYP39A1, SELE, ECI1, CENPU, GRHL2, OPTN, CCN1, CENPI, PARP16, FGFR1, GOLGA8N, RAB27B, RPL38, SPTLC1, FOXA2, LGALS3, STAU2, RACK1, CFLAR, CHST10, DAPK3, CYP3A43, HS3ST4, PEAK1, CFAP161, F2R, ST6GALNAC1, RPL10, CACNG8, GAD2, KCNC1, UPRT, BRCA1, ANGPTL5, P4HA1, CSNK2A1, ANTXR1, LOC102724560, PTPA, XKR6, DHCR24, TEX10, TNFRSF13C, CD3G, FCGR1A, PDCD10, EYA1, FURIN, FKBP1A, TMEM216, CD81, FES, C1GALT1, LARP1, FXYD5, CD19, CCDC32, GPAA1, CEACAM1, CD63, GABRG2, DDX21, RBM24, GABRA1, MAP3K13, BAX, PKLR, FOXH1, SELENOK, SLC16A8, CAPN5, RAB3GAP1, RPL26, FBXO5, ANKRD24, MSL3, NFIA, KRT83, LSM7, CLCN2, NR1D1, RNF34, CASQ2, SUDS3, FGB, ATP5F1C, SLC22A1, LRRC55, APPL1, PTPRO, MDM2, CABLES2, KIF16B, TNKS2, APOA5, CCDC181, EPHB1, CELSR2, G0S2, RB1, PTPN2, BANF1, GCLC, PKP2, CFAP206, ANXA9, HMGA2, KIF3C, INHBB, BICD2, RAI1, PFDN2, CNOT1, TIMP1, MRPL35, NCAN, CEL, CCL3, AVEN, ASB9, BOLA1, PAM, STX1B, BLOC1S2, CDKN1B, IL18, CCR2, ANKZF1, GAPDH, SOX11, PDGFB, EIF5, ROBO1, DISC1, GLRA3, MYL2, SYF2, CUL4A, IFNA2, FRA10AC1, FGG, AHSG, JPH1, CHRNB1, TTYH1, SMAD9, ARRB1, CEP120, ELOVL5, TWF2, BMP5, EPHX1, GBP5, LIMA1, MAPK8IP1, KLF15, TERT, BANP, TCERG1, TRMT44, CDC45, RELB, CARD11, DDX5, SMO, WDR73, ATAD1, SPTY2D1, ATP6V0A1, CIRBP, CDC73, GNAZ, CDK1, CAP2, PTBP3, RNF183, CACNG4, BORCS8-MEF2B, M6PR, QKI, WNT5B, PMPCB, IFT172, SELP, NWD1, CLEC4G, ARHGAP6, POU4F2, AXIN2, CD55, PPP3CA, ATAD3C, MKS1, KRTAP11-1, DDX60, TLR1, SLC30A2, CAB39, NIN, LYN, DENND1A, TIMM8A, CR1, CYP8B1, ULBP3, COL6A3, CXADR, GRK7, PRTN3, VNN1, SLC9A3, ZFP36L2, ATRIP, MEF2C, KCNH1, CNTFR, BRCA2, STX6, SLC2A4, BOK, SPSB4, DLG4, KIF26B, EXOSC8, OPN4, SHANK2, CFAP107, CDC42EP3, CXCL13, APC, GPR183, CHRFAM7A, MTSS1, INTU, ANGPTL4, VHL, MAPK6, BAIAP2L2, PTPN11, RAET1G, KLHL20, DMRT1, SDK2, PTPN6, SPESP1, HOXA9, ID2, ANO3, UBA52, GPR55, DESI1, CORIN, LZTS2, H3C4, MRPS10, DDAH2, WNT3A, SAG, SOD1, AP2A2, SDCCAG8, EXOC7, RANGRF, KDR, AZIN2, EXOSC3, NUP35, NKX2-1, MAD2L2, MYH6, SNX17, OR10A6, MAPK1, ENPP7, CACNB3, DEFA3, ZBTB20, ATP5F1B, GHITM, RAB3A, HOXD10, POM121, NCAPG2, CHTOP, ADAMTS13, SRGAP2C, FKBP8, CLN8, BRSK1, ROR1, XRCC6, COX7B, VPS41, MACROH2A1, BIRC7, GNB3, SASH3, IRAK1, CANT1, CHST12, NDUFB10, SMC1A, CDH17, SOX8, HPS3, TENT5B, UNC13C, TNFSF18, CASK, DARS1, ASZ1, SERPINF2, TRIM56, ELOVL1, CCDC66, BEST2, NAA50, DLG2, PTN, GRM2, FGF20, CDK10, BLK, DTX3L, HMGCL, APOBR, HNRNPM, CILP, ATOH1, DPP4, MMP9, IL34, APOBEC1, DCAF8L1, FLNA, DNAJC17, ARHGEF12, CCL20, ILRUN, HIPK2, DBR1, G6PD, SMU1, GJB2, CREBBP, SEC16B, CCND3, KCNC4, CDK2AP1, GABRG1, DAAM1, CALB1, HNF1B, ADCY4, GABRA2, CAPRIN1, SULT2B1, SNAI2, CAMKK1, KCNH2, RNF31, DNM2, GPER1, AKT1, MAD1L1, PDGFRA, BSN, CD99L2, DLG1, S100A1, PRICKLE1, HYAL2, RPS9, MEN1, ING5, NAA25, GPR15LG, BMPR1B, BNIP3, SPMIP4, KLHL25, NCSTN, GSK3A, CBLC, GUCA1A, FERMT2, GP1BB, MAGED1, CDK16, BBS4, GATA2, ITGA1, ARHGDIA, FCGR2B, SEMA3B, NDUFB11, PRKCB, GOLGA7, SCUBE3, PLEKHA2, NKD2, IL17A, TNFRSF1A, SERP1, XIAP, ANP32B, SIX4, MUC19, MTHFD1L, PTPN13, CREB3L1, REV3L, TMEM106B, P2RX7, BACH1, DPPA4, IFNA1, SNTA1, HYAL1, CNBP, HMOX1, PIN1, TPRN, DSCAM, SMARCA5, IL21, RETREG1, PICALM, BCL7A, GLI2, HK2, LCA5, PTPN1, AP1M1, GRM7, AP4M1, MISP, UBXN2B, FGR, PFN1, SFXN4, KAT2A, ACOT1, CD320, MTMR4, CDK5R1, NLRP7, IL7R, TREM2, ROBO2, NAPEPLD, HSPA1A, VTI1A, HDAC6, GLUL, AIF1, CLDN24, BAIAP2L1, CD8A, CHGB, PLD3, DAG1, NPR3, HLA-E, C1R, FERMT1, DNMT3A, WAPL, TRIM28, FBXW7, ARX, DYNC1LI1, RAD51AP1, TPH1, DROSHA, CALY, PPP1R3B, HBG1, RPS6KA6, CD40, XPO6, PDPK1, DCTN3, STAT5A, EPO, IL2, BRCC3, ATP5PD, PPP2R3C, CASR, TP53, BANK1, ATRX, PITX2, NOS3, PRKACA, ZNF598, DUSP2, ZDHHC2, AZI2, LEMD3, HYKK, DYNC1H1, RAB6A, AP3B2, TCF3, INPP5D, CRYBB1, PLA2G4C, CACNA1S, RBP5, BCL3, DRAXIN, C8A, LTF, THADA, KMT5C, COMMD1, GFI1, PAFAH1B1, CXCR4, PARP3, TRIM5, GAS6, FSHB, GLRA1, GNA15, H2BC1, BCL11A, XRN1, AHI1, NIBAN2, HMGB1, EID2, DNAH17, ATP1B2, PARP10, TYMS, TGFB2, ADRA1D, C1QTNF12, BET1, CIART, ACAT1, SOAT1, URAD, AMIGO3, BCL6, MC1R, ZNF703, ATAT1, SHARPIN, HTR3E, CBFB, SLC27A3, FRZB, DEFB109B, NCEH1, GHSR, S100Z, TSHR, NHERF1, NSMCE4A, STAMBPL1, CCL4, FBXO45, ADCY9, NPS, MAP1B, ASIC2, TOP2A, NYNRIN, HIP1R, CDK4, CREB3, AKAP6, CHEK2, ITPKB, LRFN4, SLC4A8, FERMT3, UHRF1, DEFB106B, ARFIP1, SDF2L1, CISD2, HPSE, EPB41L2, MRGBP, HMGCS2, TAF6, GABRR1, CTDSP2, RFX3, OR10G4, NDUFA12, TNFRSF10B, HDAC5, TMEM64, CD160, SULT2A1, TSPO, C5AR1, IL20RB, FOXN1, KRT8, CBX5, RAD50, SNCA, ADCY6, CLDN16, MAP2K6, SRGAP2, LACRT, PHLDB2, SRA1, SH3PXD2B, ARHGEF15, GPAM, IFRD1, ATF2, SH3PXD2A, KCNH6, GNPAT, NRP2, RAC1, MTMR6, ASB4, MAPK9, SETD1A, DBF4B, IFI30, FGFR2, EPHB4, COTL1, BAIAP3, CYP11A1, C4BPB, PABPC5, C1QB, NCBP1, PCDH12, POTEE, FGF3, LORICRIN, IGFN1, BAG3, NT5C1A, CHEK1, BACE1, KANK1, CHRM5, POU5F1, CHMP7, PRXL2A, PM20D1, LEP, OAS3, LPL, CALR, DRD1, NF2, GYG1, RPS15A, KMT2A, F2RL1, BPI, MRPS24, PIAS4, AHR, SURF4, C1QBP, GNAI2, PPID, KPNA1, BRMS1, CRNKL1, SYNDIG1, N4BP1, MICAL2, TAF5L, TPM1, SPHK2, C4A, MOSPD2, RRP1B, MBP, USP13, NAP1L2, ETNK1, PLCB1, SCN4B, IL18RAP, PRKN, REPS1, SLC18B1, TBC1D5, DCAF13, DLK2, CTNNA2, VAMP7, GTF2IRD1, SOX9, NDUFC2, LAMC1, COLEC10, USP9X, ANKH, IFNB1, IZUMO1, H2BC4, TNFRSF1B, NFKBIZ, PPARGC1B, DACT1, SPINK1, PID1, MYO1F, ANXA2, SGK3, CDC50B, C15orf62, CLASP2, EIF4A1, FLT3, CGAS, KIF18A, NDUFB8, BDNF, DNAJC27, PIK3CD, NUP54, KCND3, KCNE1, NPY1R, SH3RF2, AGPAT3, NEUROG1, FDXACB1, FOXO1, SRC, CPEB1, ROCK1, VIL1, CHST1, VCP, KEAP1, SRP14, YBX3, DTD1, HDAC1, CA9, LCE4A, KLF5, UNG, PARP9, TARS1, AREG, CCL18, GAPDHS, HAP1, ALDH3B1, AMZ1, CARD16, AP1AR, DCC, FUT1, NRARP, GDF2, CLTC, CARMIL2, H3-3A, VMP1, PADI2, CACNG1, EEPD1, APOO, POLQ, DNAJB6, CSF1, MINK1, NPIPA1, AKAP4, IDO1, AMELY, BMP6, ERBB3, DAAM2, CYP1B1, CHI3L1, DRC7, CDK6, FMO1, CDKN2D, SHROOM1, HBE1, NUDT4, SFRP1, REP15, PRKCE, FLT4, GRIN2C, CNOT7, SQSTM1, ATP6V0C, TGFBR2, DDX18, CPT1B, MPC2, CX3CR1, FOXP1, PLAAT2, IGFBP2, SNAPIN, CDKN2B, CITED2, FAM20C, MOGAT3, KLF4, INAVA, DDX54, HMGCS1, REEP6, STRN3, GPAT3, KITLG, TRIT1, MEI1, GRIP1, TRDN, MTA3, ARMH4, CIB1, IRS2, RHBDD2, CLDN9, CHMP6, KDM1A, TRIM16, ENAH, YWHAE, CD36, BBIP1, CNTLN, PIAS1, CD4, PSMC3, TRIM71, LYPLA1, GRIN2B, LATS1, OR10W1, IPO7, ASH1L, KRT17, NECAB1, TREX1, ATG5, ATRN, NUPR1, ITGAM, KCNJ10
